Paper: PMC9065369
Source: Rummagene, which extracts columns of genes from supplementary tables. Genes are given as human symbols even where the study used another organism, and not in the table's order.

Column: mmc3.xlsx-Sheet1-Gene_names
Genes (237): DDX21, RPS28, PRDX3, MARCKS, RPL10A, HDAC6, RPA1, HNRNPU, MARCKSL1, NACA, RPS8, HMGN5, CSTA, CCT2, CPSF6, SOD1, CASP14, RPS14, ANP32A, RPL11, TPI1, GAPDH, KRT1, RPL21, TGM3, STMN1, EEF1B2, CCT4, PSAT1, YWHAE, RPLP0, RPL10, PPIA, TIMM17B, SSB, RPS19, COPE, CDC37, EIF4H, YWHAB, CLIC1, EEF2, HPRT1, RPL3, C1QBP, SUB1, HSPA4, MTPN, CDSN, KHDRBS1, RAI14, PDCD5, TUFM, JUP, CLTC, ACLY, CAPZA1, KPNB1, RPS25, PAICS, HSPE1, CANX, PGK1, DCD, HSPD1, PSMA6, PSMB1, STMN2, DSP, RPL8, RPS13, GGCT, PHGDH, PGAM1, EEF1G, S100A7, RPS2, HNRNPAB, GANAB, CCT5, CSTB, RUVBL2, RPS24, PARK7, TXN, GLO1, ANXA5, JPT1, NUCKS1, RPL7A, CCT7, TRAP1, RPSA, CKB, CALML5, ARHGDIA, COPA, ENO1, TOP1, HSP90B1, NUCLEOLIN, ALDOA, AZGP1, CCT8, HNRNPK, PRDX2, YWHAQ, RPL29, XRCC6, TMA7, PLS3, COPB2, RPS6, HSPA5, HSP90AB1, TKT, MDH2, PTMA, S100A8, VCP, SHMT2, DSG1, ADH5, RPS9, SNRPA1, ZBTB14, PSMA1, EPRS1, PDIA6, RPLP1, AFDN, EIF3H, HSPA9, SEMG1, XRCC5, PSMD10, CFL1, ATIC, PRDX1, RPL24, RPLP2, PIP, HDGF, LDHB, HNRNPD, NUDC, NME1, MIF, RPS20, YBX1, TMSB10, RAN, GPI, RPS7, NAP1L4, YARS1, FKBP4, RPL19, PFN1, TTN, PKM, CCT3, DNAH10, CALR, S100A9, CTSD, SEC16A, RACK1, STIP1, RPL4, RPL27, RPL5, HSP90AA1, AHCY, CA2, TCP1, RPL23, PDIA4, RPS18, RPS3, RPS21, HIF1AN, PRKCSH, PRSS3, TRIM28, EEF1D, FABP5, PEBP1, PPA1, UCHL1, MUC5AC, YWHAG, GSTP1, CACYBP, PDIA3, G3BP2, ANXA1, HSPB1, DSC1, TAGLN2, NPM1, TP53I3, MTHFD1, HSPA8, RPL18, RAD23B, H3C15, RPL22, PA2G4, SERBP1, LDHA, IMPDH2, PPP1R14B, AKR1A1, TPT1, H4C1, G3BP1, S100A7A, RPL6, RANBP1, PRDX6, NAP1L1, RPS15, SBSN, H3C1, HBA1, P4HB, RPS3A, YWHAZ, RPS12, TBC1D4, UBA1, RPL23A, KHSRP, GDI2, MDH1, CCT6A
